Paper: PMC11816967
Gene lists read by software from the paper's tables and supplementary files (Rummagene). Names were converted to human gene symbols, whatever the organism studied; row order is not kept.

Column: foods-14-00533.nxml-Table_1-Gene_Symbol
Genes (19): MYL11 SDHB MTHFD1 MACROD1 PYGM PLIN1 RAVER2 TNNT3 ASNS ALB RYR3 PDLIM5 GOT1 ALDOA PHGDH MYOM1 CS AHNAK ACYP2
